Source: Rummagene, which extracts columns of genes from supplementary tables. Genes are given as human symbols even where the study used another organism, and not in the table's order.

Genes (155): ABCA8 ABCA9 ABCG2 ACKR1 ADGRD1 ADGRF1 ADH1C ADRB2 AKR1C2 ALDH1A2 ANGPT1 ANGPTL7 ANXA3 AQP2 AQP4 AQP6 AQP7 ARHGEF15 ATOH8 ATP6V0D2 C14orf132 C16orf89 CA4 CALB1 CASR CAV2 CCL14 CCL21 CCN5 CES1 CFL2 CGNL1 CLCNKA CLDN16 CNTN1 COL6A6 CPED1 CRHBP CRYAB DENND2A DMD DMRT2 DNASE1L3 DPP6 EDN3 EGF ENTREP1 ERG F11 F8 FCN3 FGF1 FGF2 FGL2 FMO2 FOSB FREM1 FXYD1 FXYD4 GCOM1 GDF10 GIMAP6 GIMAP8 GNG11 GPM6A GPR146 HBA1 HBA2 HEPACAM2 HPGD HRG HSD17B6 HSPB8 IRX1 KCNJ1 KCNK3 KIAA0408 KIT KLF2 KLHL13 KLK7 KNG1 LEPR LMO3 LPL LRRC2 LRRK2 LYVE1 MAOB MAPK4 MARCO MATN2 MCEMP1 MME MMRN1 MSRB3 MT1F MT1G MT1H MT1M MTURN MYOC NELL1 NPHS2 NPR1 NRK PALM2AKAP2 PCOLCE2 PDE2A PDK4 PLCL1 PLSCR4 PROS1 PTGDS PTGIS PTPRB RAMP2 RAMP3 RANBP3L RASL11B RDH5 RELN RHCG RNF150 ROBO4 RTKN2 S1PR1 SAMD5 SELP SERPINA5 SERTM1 SHE SHROOM4 SLC12A1 SLC12A3 SLC1A1 SLC2A4 SLC4A4 SLC60A1 SLC9A3 SLC9A4 SOD3 STX11 SYNM TCF21 TEK TFAP2B TMEM45B TMEM52B TNXB TSPAN7 UMOD VEGFD WASF3 WNK4
Column: 41392_2022_945_MOESM2_ESM.xlsx-Sheet_1-Table_S1_The_candidate_genes_were_identified_by_integrative_analyses_using_web-source_available_datasets
Caption: Dataset 1

Genes (94): ACKR4 AGAP4 AHNAK2 ALMS1 ANAPC5 ANKRD12 AQP1 ARHGEF10 AVPR1A AXIN2 AXL C1QTNF2 C9orf152 CACNA2D1 CARD10 CCDC146 CDON CEP126 CLDN11 CLDN23 CNKSR2 COA8 COL12A1 COL1A2 CP CUL4A CYBRD1 DDX59 DIP2A DPYSL3 DSC1 DSEL DSP EML1 EPG5 F3 FBN1 FOXP2 FRMD4A GNAI1 GOLGA4 HCFC2 ITGBL1 KCNMB1 KCNT2 LCE1E LONRF1 MACF1 MDN1 MED6 MEOX2 METTL3 MINK1 MN1 MYLIP MYRIP NAA25 NEGR1 NFIA NPIPA1 NR1D2 OGA OLFML1 OLFML3 OMD P2RY1 PAM PCSK6 PGAP1 PGF PLD1 PRKAA1 PRRX1 PSD3 PTGFR PTPN13 RECK RGS5 RUFY2 SHC3 SIM1 SP8 SPN SPTAN1 STUM SUN1 TCF4 THBS2 TNNT1 VAPA VCAN YOD1 ZBTB20 ZEB1
Column: 41392_2022_945_MOESM2_ESM.xlsx-Sheet_1-Unnamed_1
Caption: Dataset 1

Genes (1650): AAAS ABCA2 ABCA7 ABCB6 ABCB8 ABCB9 ABCC10 ABCF3 ABCG4 ABHD12 ABHD14A ABHD14B ABHD16A ABHD17A ABHD4 ABHD8 ABTB1 ACADS ACBD4 ACCSL ACHE ACOT1 ACOT2 ACOT8 ACOX3 ACP7 ACTL10 ACTMAP ACTR1A ACTR1B ACVRL1 ADAM15 ADAMTS2 ADAMTS7 ADAMTSL5 ADAT3 ADCK1 ADCK5 ADRA1B ADRM1 AGAP3 AGPAT1 AGPAT2 AGTRAP AHDC1 AHRR AIFM2 AIFM3 AK1 AKNA AKR7A2 AKR7A3 AKT1S1 AKT2 ALB ALDH16A1 ALDH4A1 ALG1 ALG12 ALKBH4 ALKBH6 ALKBH7 ALPK2 AMDHD2 ANAPC2 ANK1 ANKRD13B ANKRD16 ANKRD23 ANKRD33 ANKRD34A ANKRD52 ANKRD9 ANO8 ANPEP ANTKMT ANXA11 ANXA6 AP2A1 AP2A2 AP5Z1 APBA3 APBB1 APBB1IP APEH APEX2 APH1A APRT ARAP1 ARF5 ARFGAP2 ARFRP1 ARHGAP1 ARHGAP40 ARHGEF1 ARHGEF10L ARHGEF17 ARHGEF25 ARID5A ARL2 ARL4D ARL5C ARL6IP4 ARMC5 ARMC6 ARMC7 ARMCX6 ARPC4 ARRB1 ARRB2 ARRDC1 ARRDC2 ARSA ARSI ASB5 ASB6 ASMTL ATF6B ATG101 ATG13 ATG2A ATG4B ATG4D ATG9A ATN1 ATP13A1 ATP13A2 ATP5F1D ATP5MC2 ATP6V0B ATP6V0D1 ATP6V1G2 ATPAF2 ATXN2L ATXN7L2 ATXN7L3 AUP1 B3GALT4 B3GAT3 B3GNT8 B4GALT2 BABAM1 BABAM2 BACC1 BAD BAG6 BAHD1 BAK1 BANF1 BAP1 BBC3 BBLN BBS1 BCAS4 BCL2L1 BCL2L14 BCL3 BCL7C BCL9L BCORL1 BCR BCS1L BGLAP BICRA BLVRB BMPER BOK BOLA2 BOLL BORCS6 BRF1 BRICD5 BRMS1 BSCL2 BSG BTBD2 BTD C10orf105 C11orf68 C11orf87 C12orf57 C16orf86 C17orf107 C19orf25 C19orf73 C1GALT1C1 C1QTNF1 C1QTNF4 C1orf122 C1orf159 C1orf198 C22orf15 C2CD2L C3orf18 C8orf58 C8orf82 CA11 CABIN1 CABLES2 CACFD1 CACNA1C CACNB3 CACTIN CADM3 CALHM2 CALY CAMTA2 CAPN1 CAPN10 CAPN15 CARM1 CASKIN2 CASTOR1 CASTOR2 CBY1 CC2D1A CCDC106 CCDC107 CCDC120 CCDC124 CCDC184 CCDC22 CCDC28B CCDC71 CCDC74A CCDC74B CCDC85B CCDC9 CCDC97 CCHCR1 CCK CCS CD151 CD248 CD7 CD79B CDC34 CDC42EP1 CDC42EP2 CDH11 CDIP1 CDK10 CDK2AP2 CDK9 CDKN1A CDX1 CELSR2 CENPB CENPT CFAP299 CFAP410 CFAP61 CHAC1 CHADL CHCHD1 CHCHD5 CHKB CHMP1A CHMP6 CHRM2 CHST1 CHST12 CHST15 CHST2 CHST7 CIAO3 CIC CIMAP1B CISD3 CLASRP CLIP2 CLIP3 CLN3 CLN6 CLPP CLPTM1 CNIH2 CNN2 CNNM3 CNPPD1 CNTROB COASY COG8 COL13A1 COL18A1 COL1A1 COL5A1 COL6A3 COMMD5 COMT COMTD1 COPE COQ4 COQ8B CORO6 CORO7 CPLANE2 CPNE2 CPNE7 CPSF4 CPTP CRABP2 CREB3 CREB3L1 CRIP1 CRLF1 CRTC2 CRYBA4 CRYL1 CSF1 CSHL1 CSKMT CSMD2 CTAG1B CTDNEP1 CTDP1 CTDSP1 CTF1 CTIF CTNS CTSD CTSF CTU1 CTU2 CUEDC2 CUL7 CYB561A3 CYB5R3 CYBC1 CYTH2 DAG1 DALRD3 DAPK3 DBN1 DBNL DCAF11 DCAF15 DCAKD DCHS1 DCTN1 DCTN3 DCXR DDX11 DDX28 DDX54 DEDD2 DEFB116 DENND1A DENND4B DESI1 DGAT1 DGCR2 DGCR6 DGCR6L DGKQ DGKZ DHX30 DKK3 DLG4 DLGAP4 DMAC2 DMPK DNAAF19 DNAAF3 DNAJB12 DNAJB2 DNAJB5 DNAJC4 DNAJC5 DNM2 DNPEP DOCK6 DOHH DOLK DOLPP1 DPAGT1 DPF2 DPH1 DPH7 DPM2 DPM3 DPP3 DRD4 DRG2 DTX2 DTX3 DUS1L DUS3L DUSP15 DVL2 DXO DYNC2I2 DYNLRB1 DYRK1B ECSIT EDNRA EEFSEC EGFL6 EGFL7 EGLN2 EHD2 EHD3 EHMT2 ELFN2 ELK1 ELL ELMOD1 ELOF1 ELOVL1 ELP5 EMC10 EMC6 EMC9 EML3 ENDOG ENG ENKD1 EPHB4 EPHX1 EPN1 ERAL1 ERBB3 ERCC1 ERCC2 ERF ERI3 ESRRA ESS2 ETFB ETHE1 EVI5L EXD3 EXTL3 F2 F8A2 F8A3 FADS3 FAHD2A FAHD2B FAIM2 FAM131A FAM171A2 FAM174C FAM177A1 FAM20C FAM219A FAM234A FAM3A FAM43A FAM47B FAM53B FAM89B FANCG FARSA FASTK FBLL1 FBRS FBRSL1 FBXL15 FBXL18 FBXL6 FBXL8 FBXO10 FBXO17 FBXO27 FBXO31 FBXO46 FBXW4 FBXW5 FCGRT FCHSD1 FCSK FDX2 FEZ1 FGFBP3 FGFR1 FGG FHIP1B FHIP2B FHL3 FHOD1 FIBCD1 FIBP FIS1 FIZ1 FKBP8 FKRP FLII FLNA FLT3LG FLYWCH1 FLYWCH2 FMO3 FOXA2 FOXC2 FOXL2 FOXO3 FOXO4 FPGS FRAT1 FRAT2 FRS3 FSD1 FSTL3 FUOM FUZ FXR2 FZD2 FZD8 G6PD GAA GABARAP GABBR2 GAMT GATD1 GBGT1 GDF5 GDI1 GET3 GFOD2 GFUS GGA1 GGN GIPC1 GIT1 GJD3 GLB1 GLI4 GMIP GMPPA GMPPB GNA11 GNB1L GNB2 GNB3 GNL1 GPAA1 GPATCH3 GPR108 GPR137 GPR17 GPR176 GPR4 GPS1 GPSM1 GREM1 GRHPR GRIA3 GRIN3B GRINA GRWD1 GSG1L GSTM4 GSTT2B GTF2H4 GTF2IRD1 GTF3C5 GTPBP1 GYS1 H1-10 H2AJ H4C11 H4C12 HAAO HACL2 HAGH HAX1 HCFC1R1 HCN4 HCST HDAC10 HDAC11 HDAC6 HDAC7 HDGFL2 HDHD3 HECTD3 HERC2 HES5 HEXD HHLA2 HIC1 HIF1AN HIGD2B HLA-E HM13 HMG20B HMGA1 HOMER3 HOXA7 HOXA9 HOXC10 HOXC11 HOXC5 HOXD11 HPS6 HR HRAS HS1BP3 HS3ST2 HSD3B7 HSF1 HSF4 HSPA12B HSPBP1 HSPG2 HTR1E HTT HYAL2 HYI ICOSLG IDH3G IDUA IFI27L1 IFI27L2 IFRD2 IFT140 IGHMBP2 IGSF8 IKBKE IKBKG IKZF3 IKZF4 IL17RA IL18BP IL21R IL4R ILK INAFM1 INKA2 INO80B INO80E INPP5K INSYN1 INTS11 INTS15 INTS5 IP6K1 IP6K3 IPO13 IQSEC2 IRF2BP1 IRF3 ISLR ITFG2 ITPKC JDP2 JMJD4 JMJD7 JOSD2 KAT5 KAT8 KATNB1 KATNIP KCND1 KCNE4 KCNG2 KCNIP3 KCNK4 KCNK6 KCNMB2 KCNQ2 KCTD11 KCTD13 KCTD17 KCTD2 KDELR1 KDM6B KDM8 KEAP1 KHK KIAA0930 KIAA1614 KIF1C KIF27 KLC2 KLC4 KLF15 KLF16 KLHL17 KLHL21 KLHL26 KLHL28 KMT2B KPTN KRABD3 KRT34 KRTAP1-5 KRTAP4-8 KXD1 KYAT1 L3MBTL2 LAMB2 LAMTOR1 LCAT LDOC1 LENG1 LHPP LILRA5 LIN37 LIPE LKAAEAR1 LLGL1 LMAN2 LMF2 LMNA LMNTD2 LOC728743 LOXL1 LPAR2 LPCAT4 LRCH4 LRFN4 LRP1 LRP10 LRP5 LRRC20 LRRC45 LRRC72 LRRC75B LRRC8E LSS LTBP3 LUM LYNX1 LYPLA2 LYRM9 LZTR1 LZTS2 MAF1 MAFF MAGED4 MAGED4B MAL MALL MAN2C1 MANBAL MAP1A MAP1LC3A MAP2K2 MAP2K3 MAP2K7 MAP3K10 MAP3K14 MAP4K2 MAP7D1 MAPK3 MAPK7 MAPK8IP1 MAPKBP1 MARK2 MARVELD1 MAST3 MAVS MAZ MBD6 MBOAT7 MCAT MCF2 MCOLN1 MCRS1 MED16 MED22 MED24 MED25 MED9 MEGF8 MEIS3 MEN1 MEPCE METRNL METTL22 METTL25B METTL26 MEX3D MFAP2 MGRN1 MIB2 MICAL1 MICOS13 MID1IP1 MIEN1 MIER2 MIIP MISP3 MKX MLF2 MLST8 MMP19 MMP23B MNT MOB2 MOB3A MOCS1 MOGS MON1A MORN4 MOS MOSPD3 MOV10 MPDU1 MPG MPIG6B MPND MPP2 MPP3 MPST MPV17L2 MRM1 MRPL10 MRPL12 MRPL28 MRPL38 MRPL4 MRPL41 MRPL43 MRPL49 MRPL54 MRPL55 MRPS12 MRPS34 MRTFA MT1E MTLN MTSS2 MTX1 MUL1 MUS81 MUTYH MVB12A MVP MXD3 MXD4 MXRA8 MYG1 MYL1 MYL5 MYO16 MYO18A MYO1C MYO1F MYPN MYPOP MZT2A MZT2B NAA38 NAALADL1 NAB2 NACAD NACC1 NADSYN1 NAGK NAGPA NAPA NAPRT NATD1 NCAPH2 NCCRP1 NCS1 NDOR1 NDST2 NDUFA3 NDUFB11 NDUFB4 NDUFB7 NDUFS2 NDUFS7 NDUFS8 NDUFV1 NECAB3 NECTIN2 NELFA NELFB NEURL2 NEURL4 NFATC4 NFIC NFIX NFKB2 NFKBIL1 NHLRC4 NIBAN2 NICN1 NINJ1 NIT1 NKIRAS2 NLE1 NLGN2 NLRX1 NOC4L NOL6 NOP9 NOSIP NPRL3 NPY NQO1 NR1H2 NR2F6 NRF1 NRM NSUN5 NT5DC2 NT5M NTHL1 NTMT1 NTNG1 NTSR1 NUBP2 NUDT10 NUDT11 NUDT18 NUDT22 NUDT8 NUMA1 OBSL1 OCA2 OCEL1 OGFOD2 OGFR OGG1 OPA3 OPRL1 OR1L8 OR5D18 OR7A5 ORAI1 ORMDL3 OSBPL5 OTUB1 OTUD5 OVCA2 P3H3 P4HTM PACS2 PACSIN3 PAK4 PALM PAM16 PANK4 PAOX PAQR7 PARS2 PASK PATZ1 PAXX PC PCBP3 PCBP4 PCDH18 PCED1A PCGF1 PCIF1 PCK2 PCNX3 PCSK4 PCSK7 PCYOX1L PCYT2 PDE4A PDE4B PDK2 PDLIM2 PDLIM7 PEDS1 PEDS1-UBE2V1 PEF1 PELI3 PELP1 PEMT PER1 PEX11G PEX14 PFKL PGA3 PGA5 PGAP3 PGLS PGP PHAF1 PHETA1 PHF1 PHF12 PHKG2 PHLDB3 PHPT1 PIANP PIAS3 PICK1 PIDD1 PIGO PIGQ PIGV PIH1D1 PIK3IP1 PIM3 PIP4P1 PIP5K1C PISD PITPNM1 PKD1 PKN3 PLA2G6 PLAU PLCD1 PLCD3 PLD2 PLD3 PLEC PLEKHF1 PLEKHG2 PLEKHH3 PLEKHJ1 PLEKHM2 PLIN3 PLPPR2 PLSCR3 PLXNB2 PML PMM1 PNPLA2 PNPLA6 PODNL1 POLD1 POLD2 POLD4 POLDIP3 POLL POLM POLR1H POLR2E POLR2L POLR3H POLRMT POM121L12 POMGNT2 POMT1 POR PORCN POTEE PPARD PPDPF PPIAL4G PPOX PPP1CA PPP1R12C PPP1R37 PPP2R3B PPP2R5B PPP2R5D PPT2 PRAC2 PRADC1 PRAMEF10 PRCC PRCD PRDM8 PRDX5 PREB PRICKLE3 PRKCB PRKD2 PRMT7 PROSER3 PRPF6 PRR12 PRR16 PRR5 PRR5-ARHGAP8 PRRC2A PRRT1 PRRT3 PRSS3 PRUNE2 PSENEN PSKH1 PTDSS2 PTGDR2 PTGER2 PTGES2 PTGIR PTK7 PTMS PTOV1 PTPA PTPN23 PTPRA PTPRCAP PTPRU PTRH1 PTX3 PWWP2B PYCR3 PYGO2 PYM1 QPCTL QTGAL QTRT1 R3HDM4 RAB11B RAB1B RAB24 RAB35 RAB3D RAB43 RAB4B RABAC1 RABEP2 RABGGTA RABL6 RAD21L1 RAD9A RADIL RAET1G RAMP1 RANGAP1 RANGRF RASL11A RASSF1 RBBP8NL RBCK1 RBM42 RBPMS RCC1L RCE1 REC8 RECQL5 REEP2 REEP4 RELA RELL2 RER1 RETREG3 REX1BD REXO1 RFNG RFX1 RFX2 RFXANK RGP1 RGS14 RHBDD2 RHBDD3 RHOC RHOD RHOF RHOG RILPL2 RIN1 RIPK3 RIPOR3 RITA1 RMND5B RNASEH2C RNASEK RNF122 RNF123 RNF126 RNF187 RNF215 RNF25 RNF26 RNF31 RNF5 RNH1 RNPEPL1 ROBO3 ROGDI RPAP1 RPL10L RPP25L RPS6KA4 RPS6KB2 RPS9 RPUSD1 RRAGA RRAS RRP9 RSPH10B RSPH10B2 RTEL1 RTKN RTL6 RTL8A RTL8B RTL8C RTN2 RUNX1 RUSC2 RUVBL2 RWDD2A SAC3D1 SALL2 SAMD1 SAMD14 SAMD4B SARS2 SAT2 SAXO5 SBF1 SBNO2 SCAF1 SCAMP3 SCAMP4 SCAND1 SCG5 SCO2 SCRIB SCRN2 SCYL1 SDHAF1 SDR39U1 SECTM1 SELENBP1 SELENOH SELENOO SEMA4B SEMA6B SEMA6C SENP3 SERINC2 SERTAD1 SERTAD3 SESN2 SETD1B SF3B5 SFRP2 SFTPC SFXN3 SGF29 SGIP1 SGSH SGSM3 SGTA SH2B1 SH2B2 SH2D3C SH3BGRL3 SH3BP5L SH3GL1 SHARPIN SHF SHKBP1 SHLD1 SIGMAR1 SIRT2 SIRT4 SIRT6 SIRT7 SIVA1 SIX2 SIX5 SLC10A3 SLC12A4 SLC16A2 SLC16A5 SLC22A17 SLC25A1 SLC25A10 SLC25A11 SLC25A25 SLC25A28 SLC25A39 SLC26A6 SLC27A1 SLC27A4 SLC29A3 SLC2A11 SLC2A5 SLC33A2 SLC35A4 SLC35B2 SLC35E4 SLC35H1 SLC37A4 SLC38A12 SLC38A5 SLC39A3 SLC45A1 SLC48A1 SLC50A1 SLC52A2 SLC5A10 SLC61A1 SLC66A1 SLC66A2 SLC67A1 SLC68A1 SLC6A6 SLC6A9 SLC9A1 SLC9A8 SLCO2A1 SLCO4A1 SLX1A SLX1B SLX9 SMARCD3 SMIM10L2B SMPD1 SMPD2 SMTN SNAPC2 SNCB SNN SNPH SNRNP35 SNTA1 SNX11 SNX12 SNX15 SNX17 SNX33 SNX8 SOCS1 SORBS3 SORCS2 SP2 SPATC1L SPEG SPG7 SPIRE2 SPOCD1 SPPL2B SPRYD4 SPSB2 SREBF2 SSBP3 SSH3 SSNA1 SSR4 ST6GALNAC4 ST6GALNAC6 STARD3 STK11 STK11IP STK25 STK35 STMN2 STOML1 STRN4 STUB1 STX10 STX1A STX1B SUFU SUOX SV2A SWSAP1 SYN1 SYNGR1 TAB1 TACR2 TADA3 TAF1C TAF6L TAMALIN TANGO2 TAOK2 TAPBP TAX1BP3 TBC1D10A TBC1D10B TBC1D13 TBC1D17 TBC1D20 TBC1D25 TBC1D26 TBCD TBKBP1 TBL3 TBX6 TCEA2 TCF7L1 TCIRG1 TCTA TCTN2 TDRD1 TEAD2 TECPR1 TEN1 TEPSIN TESK1 TEX22 TEX261 TEX264 TEX29 TFAP4 TFE3 TFEB TGFB1I1 TGM6 THAP3 THAP4 THAP7 THNSL2 THOC6 THRA TICAM1 TIGD5 TIMM17B TIMM29 TIPE3 TIRAP TKFC TKT TLE5 TM6SF2 TM9SF1 TMBIM1 TMCO6 TMED1 TMEM101 TMEM107 TMEM109 TMEM11 TMEM114 TMEM115 TMEM119 TMEM120A TMEM120B TMEM121 TMEM127 TMEM129 TMEM143 TMEM160 TMEM161A TMEM175 TMEM179B TMEM184B TMEM185A TMEM187 TMEM200A TMEM214 TMEM219 TMEM222 TMEM250 TMEM253 TMEM259 TMEM35A TMEM39B TMEM63A TMEM63B TMEM80 TMEM86A TMEM8B TMEM94 TMUB1 TMUB2 TNFRSF10D TNFRSF1A TNFRSF6B TNFSF12 TNFSF12-TNFSF13 TNFSF15 TNK2 TNS2 TOLLIP TOM1 TOP3B TOR4A TOX2 TP53 TP53I11 TP53I13 TP53I3 TPBG TPGS1 TPST2 TRADD TRAF2 TRAF7 TRAPPC1 TRAPPC12 TRAPPC14 TRAPPC2L TRAPPC5 TRAPPC6A TRAPPC9 TRIM11 TRIM16 TRIM26 TRIM28 TRIM32 TRIM35 TRIM41 TRIM46 TRIM65 TRIP6 TRIR TRMT2A TRMT61A TSC2 TSC22D3 TSC22D4 TSEN34 TSEN54 TSLIG3C TSPAN14 TSPAN17 TSPO TSPYL6 TSR3 TSSC4 TTC38 TTLL12 TUBG1 TUBGCP6 TUSC2 TUT1 TWF2 TWIST2 TXN2 TYMP TYSND1 U2AF1L4 U2AF2 UBA1 UBALD1 UBE2J2 UBL7 UBOX5 UBQLN3 UBTD1 UBXN11 UBXN6 UCHL1 UNC119 UNC45A UNC93B1 UNG UNKL UPF1 UQCC3 URM1 USF2 USP19 USP21 USP5 VAMP2 VASP VEGFB VEGFC VPREB3 VPS16 VPS26B VPS28 VPS37B VPS4A VPS51 VPS9D1 VSIG10L VSIR VWCE WBP1 WBP2 WDR13 WDR18 WDR24 WDR25 WDR6 WDTC1 WFS1 WIPI2 WIZ WNT5B WRAP53 WTIP XAB2 XKR8 XRCC3 YDJC YIF1A YIPF2 YIPF3 YPEL3 ZBTB17 ZBTB22 ZBTB3 ZBTB4 ZBTB45 ZC3H12A ZC3H18 ZC3H3 ZC3H7B ZC4H2 ZDHHC1 ZDHHC12 ZDHHC16 ZDHHC18 ZDHHC24 ZDHHC9 ZER1 ZFAND2B ZFPL1 ZFPM1 ZFTRAF1 ZFYVE19 ZFYVE27 ZFYVE28 ZGPAT ZMAT5 ZMYM3 ZNF205 ZNF213 ZNF282 ZNF319 ZNF324 ZNF324B ZNF341 ZNF358 ZNF408 ZNF414 ZNF423 ZNF444 ZNF446 ZNF500 ZNF511 ZNF513 ZNF517 ZNF524 ZNF571 ZNF574 ZNF575 ZNF579 ZNF580 ZNF581 ZNF598 ZNF628 ZNF646 ZNF653 ZNF668 ZNF688 ZNF691 ZNF74 ZNF747 ZNF76 ZNF763 ZNF768 ZNF777 ZNF784 ZNF808 ZNF821 ZNF837 ZNHIT2 ZNRD2 ZSCAN22 ZSWIM3 ZSWIM4 ZSWIM8 ZYX
Column: 41392_2022_945_MOESM2_ESM.xlsx-Sheet_1-Unnamed_2
Caption: Dataset 1

Genes (9): ABCA6 ACADL ADAMTS5 ANKRD29 GPRASP1 PEG3 PKHD1L1 PTPN21 SORBS1
Column: 41392_2022_945_MOESM2_ESM.xlsx-Sheet_1-Unnamed_4
Caption: Dataset 1

Genes (13): ADAMTSL4 ADH1A CLEC14A CLEC3B FBLN5 GRK5 IGFBP6 LDB2 LGI3 LIMS2 PDGFRA PRELP PRX
Column: 41392_2022_945_MOESM2_ESM.xlsx-Sheet_1-Unnamed_5
Caption: Dataset 1

Genes (114): ACACB ACP3 ACTG2 ADAMTS8 ADH1B ADIPOQ ANK2 AOC3 AOX1 ATP1A2 ATP6V0A4 ATP6V1B1 BTNL9 C14orf180 CACNA2D2 CCDC69 CD300LG CD36 CDO1 CFD CFTR CHL1 CLCNKB CLDN10 CLDN19 CLDN5 CLIC5 CNN1 CPAMD8 CRTAC1 CWH43 CXCL2 CYP4B1 CYYR1 DAAM2 DES DIPK2B ECRG4 EDNRB EHF ELF5 ERBB4 FAM167A FAM3B FAXDC2 FOLR1 FOXI1 GGT6 GHR GPC3 GPD1 GPIHBP1 GYPC HBB HHIP HMGCS2 HSPB7 IL33 IRX2 ITIH5 ITM2A KCNJ10 L1CAM LIPH LMOD1 MAMDC2 MGAT3 MMRN2 MUC15 MYCT1 MYH11 NR3C2 NTRK2 OGN PALMD PCK1 PGM5 PI16 PLA2G4F PLP1 PPARG PPARGC1A PPP1R1A PRDM16 RBP4 SCN4B SCN7A SCNN1B SCNN1G SEMA3G SEMA6A SEMA6D SFRP1 SH3BGRL2 SLC13A2 SLC19A3 SLC26A7 SLC4A1 SLC6A4 SOSTDC1 SPRY2 SRPX SYNE1 SYNPO2 TFCP2L1 TMEM100 TMEM132C TMEM213 TMPRSS2 TNNC1 VEPH1 VIPR1 VSIG2 VTCN1
Column: 41392_2022_945_MOESM2_ESM.xlsx-Sheet_1-Unnamed_6
Caption: Dataset 1

Genes (11): ACAP3 BMP4 COL3A1 COL6A2 DNM1 DPP4 GAS2L1 LTBP4 MXRA5 PDGFRB SH3BP2
Column: 41392_2022_945_MOESM2_ESM.xlsx-Sheet_1-Unnamed_7
Caption: Dataset 1

Genes (149): A2ML1 ACTA2 AGTR1 AHNAK ALDH3A2 ALS2CL ANK3 ANKFN1 AR ARHGEF28 BCL6 BTC BTG3 C3orf52 CAMSAP3 CD34 CDHR1 CKB COBL COL21A1 COL7A1 CPE CPEB3 CYP39A1 CYP3A5 CYP4F12 DAAM1 DEGS1 DENND2C DLC1 DLG2 DLG5 DSC3 DST EBF1 ECHDC2 EFNA5 EGFR EMX2 EPPK1 EVPL EXPH5 FAM13C FBXO22 FBXW7 FGFR2 FGFR3 GALNT15 GAN GATA3 GDPD2 GIPC2 GLDN GPRIN2 GRIN2A IGFBP5 IL37 ISM1 KCNB1 KIAA1671 KIFC2 KLF5 KLF8 KPLCE KRT72 KRT73 LAMB4 LGALSL LPAR1 LRP4 LRRC17 MACF1 MAGI1 MEGF6 MFAP5 MFSD2A MPP7 MRC2 MS4A2 MST1R MUC20 MYOF NEBL NFIB NOS1 NOVA1 NPR3 NPY1R NRXN1 OGFRL1 PAIP2B PAK3 PATJ PDGFRL PEAR1 PER2 PGR PKP1 PLEKHG5 PLLP PLPP3 PLXDC2 POU2F3 PPP1R12B PRKAA2 PRRG3 PTPN3 PTPRF RALGAPA2 RALGPS1 RASSF9 RGN RNF217 RORA RSPO1 RUNX1T1 RYR3 SACK1B SAMD12 SCEL SGCG SGSM1 SH3RF2 SLC12A2 SLC16A14 SLC2A12 SLITRK4 SPATA18 SSPN SYT8 TACC2 TCP11L2 TEF TENM1 TGOLN2 THSD4 TMEM43 TNFRSF25 TNNI2 TNNT2 TPM1 TRIM29 TSHZ2 TUFT1 WDFY2 WNT2B WNT4 XG ZNF273
Column: 41392_2022_945_MOESM2_ESM.xlsx-Sheet_1-Unnamed_8
Caption: Dataset 1

Genes (360): A1BG A4GALT AACS ABCC3 ACD ACKR2 ACSF2 ADIRF AGFG2 AIP AKT1 ALDH2 ALDH3B1 AMBRA1 ANGEL1 ANKRD39 AP5S1 APOBEC3C ARAF ARF3 ARHGDIA ARHGEF40 ASS1 ATG16L2 AZIN2 BAIAP2 BAX BCAR1 BCAT2 BMF BMP1 BOC BRI3 C1orf216 CACNB1 CALB2 CALCOCO1 CALHM5 CAPNS1 CCL18 CCND3 CD276 CDCP1 CDIPT CDK16 CEP72 CERCAM CERS4 CHPF CHPF2 CHST14 CIDEA CLCN7 CLDN7 CLTB CLXN CNOT12 CNPY3 CNPY4 CNTNAP1 CORIN CORO1B CPA4 CRAT CRY2 CSDC2 CUTA CYB561 CYB561D1 CYB561D2 CYBA CYP1B1 D2HGDH DBNDD1 DBP DEF8 DENND2B DHCR24 DHX37 DIPK1C DIRAS1 DLL1 DMWD DOK4 DPP7 DTYMK EFNA4 ELANE ELMO3 ELOVL4 ELP6 ENTPD6 ENTREP3 EPHB6 EPOR EPS8L1 EVA1B FAAP20 FADS2 FAM110A FAM124A FAM162B FAM167B FAM222A FILIP1L FNDC4 FOSL2 FOXQ1 FXYD6 G6PC3 GADD45GIP1 GALK1 GALT GAS6 GHDC GPANK1 GPC1 GPSM3 GPX1 GRAMD1A GRB14 GRK6 GRN GSTM1 GSTM2 GSTO2 HDAC5 HEXA HEXIM2 HGH1 HIP1R HOPX HPCAL1 HPS1 HS3ST6 HS6ST1 HSD17B14 HSPB3 HTRA2 IL17RC IL17RE IL24 IMPA2 INF2 IP6K2 IRF6 JADE2 JPH2 KCNAB2 KCTD21 KRTAP1-3 LIMK2 LIN7B LMF1 LPCAT3 LRRC41 LTBP2 LYPD3 MAD2L1BP MAMDC4 MAN2B1 MAP1S MAP3K11 MAP3K12 MAP3K3 MARCKSL1 MAX MCRIP1 MFSD12 MGARP MGAT5B MIGA2 MINDY1 MKNK2 MMP17 MON1B MSC MSRB1 MUC1 MVD MVK MYL9 NAGLU NAGS NAIF1 NAT14 NCDN NCKAP5L NDST1 NECTIN1 NHSL3 NICOL1 NISCH NNAT NOX1 NR4A1 NRSN2 OGFOD3 ORAI2 ORAI3 OSBPL7 OXLD1 P3H4 PAK5 PBX1 PBXIP1 PCGF2 PEPD PEX16 PGAP6 PGLYRP4 PGPEP1 PHC2 PHF23 PHYHD1 PIK3C2B PIN1 PINK1 PINLYP PITX1 PKIG PLA2G15 PLBD2 PLEKHO2 PLXNA1 PNKD PNKP PNMA8B PNPLA7 PODN PPP1R18 PPP1R9B PRAF2 PRRG2 PRRG4 PSD4 PTGS1 PXMP4 PXN PYCR1 QPRT RAD51D RANBP3 RASSF6 RAVER1 RETREG2 RGMA RGS19 RHBDL2 RIN3 RIPOR1 ROR2 RPTOR RXRA S100A14 SAXO4 SCAMP2 SCAP SCARF2 SCLY SELENON SEMA4C SEMA4G SERHL2 SH3GLB2 SHB SHFL SHISA4 SHISA5 SIPA1 SLC16A11 SLC19A1 SLC25A29 SLC25A35 SLC35A2 SLC35C1 SLC38A10 SLC38A7 SLC39A13 SLC4A11 SLC4A2 SLC6A2 SLC6A8 SLC9A9 SMAGP SMIM29 SOX10 SOX12 SPATA2L SPHK2 SPINDOC SPINT1 SRD5A2 SREBF1 SSBP4 SSTR1 ST3GAL2 ST3GAL3 ST3GAL4 STAT5A STING1 STK32C SULT2B1 SYCE1L SYDE1 TACSTD2 TAF6 TAGLN TARBP2 TBC1D16 TBCC TCEAL7 TCN2 TDP1 TEAD3 TECR TGIF1 THAP8 THTPA TIMP4 TLE2 TMCC2 TMEM132B TMEM134 TMEM150A TMEM198 TMEM201 TMEM234 TMEM53 TMEM79 TMT1A TNIP2 TONSL TPCN2 TRIM3 TSPAN4 TSTD1 UAP1L1 UBALD2 UCK1 UNC5B UPP1 USB1 USP35 VKORC1 VPS18 VRK3 VWA5A WDR54 WDR81 WNT11 YIF1B ZBTB7B ZC3H10 ZFP92 ZFYVE1 ZNF385A ZNF687 ZNF764 ZNF775
Column: 41392_2022_945_MOESM2_ESM.xlsx-Sheet_1-Unnamed_9
Caption: Dataset 1

Genes (29): ABI3BP ANGPTL1 C1QTNF7 C7 CAVIN2 CHRDL1 CLDN8 CXCL14 EMCN FAT4 FHL1 HLF ID4 IGSF10 JAM2 LIFR NDNF PDE5A PDZD2 PIK3C2G PLA2R1 SCARA5 SLC22A3 SLIT2 TCEAL2 TGFBR3 THRB TMEM47 TSPAN8
Column: 41392_2022_945_MOESM2_ESM.xlsx-Sheet_1-Unnamed_11
Caption: Dataset 1

Genes (16): CBX7 COL4A6 CXCL12 DPT DUSP9 FABP4 FAM107A GSTM5 HSPB6 INMT PEBP4 PID1 PLAC9 PTH1R XPNPEP2 ZBTB16
Column: 41392_2022_945_MOESM2_ESM.xlsx-Sheet_1-Unnamed_12
Caption: Dataset 1

Genes (21): ADAM33 AJUBA ANKRD35 CES4A CILP COL23A1 DCN EFEMP1 F10 FBLN1 GALNT16 GSN HOOK2 OSR1 OSR2 PLAGL1 QSOX1 RAB40C SEMA3F SNX21 VGLL3
Column: 41392_2022_945_MOESM2_ESM.xlsx-Sheet_1-Unnamed_13
Caption: Dataset 1

Genes (6): CCBE1 MRGPRF PAMR1 SLIT3 SVEP1 WIF1
Column: 41392_2022_945_MOESM2_ESM.xlsx-Sheet_1-Unnamed_14
Caption: Dataset 1

Paper: PMC9065076
